Paper: PMC10573277
Source: Rummagene, which extracts columns of genes from supplementary tables. Genes are given as human symbols even where the study used another organism, and not in the table's order.

Column: ijms-24-14746.nxml--Human
Caption: with different substrate specificities are presently known in humans, and eight in E. coli (**Table 1**)  Principal BER proteins in E. coli, humans, and ArabidopsisUNGNTHL1MUTYHOGG1–MPGMBD4APE1PNKPPOLγPOLβFEN1Lig IXRCC1PARP1
Genes (11): NTHL1 OGG1 PARP1 XRCC1 MPG MUTYH APEX1 MBD4 FEN1 UNG PNKP
